Paper: PMC11372142
Gene lists read by software from the paper's tables and supplementary files (Rummagene). Names were converted to human gene symbols, whatever the organism studied; row order is not kept.

Column: 41598_2024_71378_MOESM1_ESM.docx-0-ATM
Genes (38): ERBB2, SMAD4, MYC, EGFR, KRAS, CDKN2B, FGFR1, BRDT, MDM2, TP53, NCOR1, ZNF217, MAP2K4, NF1, IGF1R, RB1, FGFR2, ESR1, PTEN, ZNF703, MAP3K1, DNMT3A, RAD51B, PIK3CA, MSH2, RAD51D, BRCA1, RAD51C, CCND1, PDGFRA, CDKN2A, EXO1, CCND3, BRCA2, PALB2, CDK6, CDH1, LIG4
